Paper: PMC8037375
Source: Rummagene, which extracts columns of genes from supplementary tables. Genes are given as human symbols even where the study used another organism, and not in the table's order.

Column: cancers-13-01563.nxml--Unnamed_0
Caption: between tumor (T) and adjacent non-tumor (NT) tissues and survival analyses are given in **Table 1**  Adamalysin expression in liver cancers from The Cancer Genome Atlas (TCGA) database. nd; not detectable; ns, not significantNameADAM2ADAM7ADAM8ADAM9ADAM10ADAM11ADAM12ADAM15ADAM17ADAM18ADAM19ADAM20ADAM21ADAM22ADAM23ADAM28ADAM29ADAM30ADAM32ADAM33ADAMDEC1ADAMTS1ADAMTS2ADAMTS3ADAMTS4ADAMTS5ADAMTS6ADAMTS7ADAMTS8ADAMTS9ADAMST10ADAMTS12ADAMTS13ADAMTS14ADAMTS15ADAMTS16ADAMTS17ADAMTS18ADAMTS19ADAMTS20ADAMTSL1ADAMTSL2ADAMTSL3ADAMTSL4ADAMTSL5ADAMTSL6 (THSD4)
Genes (44): ADAM10, ADAM11, ADAM12, ADAM15, ADAM17, ADAM18, ADAM19, ADAM2, ADAM20, ADAM21, ADAM22, ADAM23, ADAM28, ADAM29, ADAM30, ADAM32, ADAM33, ADAM7, ADAM8, ADAM9, ADAMDEC1, ADAMTS1, ADAMTS12, ADAMTS13, ADAMTS14, ADAMTS15, ADAMTS16, ADAMTS17, ADAMTS18, ADAMTS19, ADAMTS2, ADAMTS20, ADAMTS3, ADAMTS4, ADAMTS5, ADAMTS6, ADAMTS7, ADAMTS8, ADAMTS9, ADAMTSL1, ADAMTSL2, ADAMTSL3, ADAMTSL4, ADAMTSL5
